Paper: PMC12721125 (part 136 of 164)
Source: Rummagene, which extracts columns of genes from supplementary tables. Genes are given as human symbols even where the study used another organism, and not in the table's order.

Column: peerj-13-20467-s006.xlsx-c5_go_v2023_2_Hs_symbols-Unnamed_793
Genes (192): SESN2, TARDBP, PPP1R12A, PGD, NKX2-3, KYNU, MAP1LC3A, TRPV4, TUBB4A, SYN3, SKI, PRKDC, VPS8, SMURF1, JPH2, POU5F1B, SIRT2, NANOS2, TRPC4AP, GNMT, IL4, SERPINA1, SNX9, MAD1L1, TSPAN12, IL33R, SPEF2, RPL28, RCHY1, UHRF2, PROX1, RYR1, KIF26A, PPP1R2B, STIL, PDPK1, SPOCK1, SLC39A10, VAMP2, KDR, TTLL11, UFD1, SNX33, PTGES3, PRAMEF22, ZNF276, PRMT5, PKD2, RRH, TCIRG1, PRKCA, LLGL1, NDEL1, MEAF6, STING1, PNPLA4, SHROOM4, LRP8, TTC5, SEPTIN14, NEK3, LHX6, SOX17, IRF5, RHBDF1, MMP27, INSR, PRDM9, TRPV2, SLX1A, PDGFRB, SLC23A1, POP4, SPHK2, SAMD4A, ITGA8, MTBP, LCK, SLC16A7, MAP3K12, PDGFC, TENT5A, SIX2, HELLS, STK31, COXFA4, PRKCQ, TGFB1I1, SPATA31C1, ZNF675, TF, LOX, SLC18A2, RFFL, MTHFD2, KAT2B, POU4F3, NELFE, NKD1, NUP133, MAPK8, TAF5, ITGA3, TARM1, SHPRH, OXTR, SMAD3, SEMA3A, KLK6, NPR3, NOVA2, RPL31, NPAS1, NEUROG1, ZMIZ1, ICE2, KLB, XRN1, LRP2, PPAT, ROR2, WNK3, MFN1, TLR7, TUBGCP3, ZBTB17, TLK2, TREM2, SOX4, KLHDC1, TRAPPC4, OR10A6, KRT20, OR2A12, PPP2R5B, PLAA, TRIM8, ODC1, MON1B, TCF23, ZAP70, MT3, SOS2, RMC1, ROBO3, MYEF2, KCNG2, NOX4, PDGFRA, SUMF1, SST, PCYOX1, SYNGR3, UBQLN1, LMOD3, ITGB1BP2, STC1, TNFRSF11B, PGLYRP3, SLC46A2, VAMP1, SLC8A1, PRDM7, OSBPL8, TRPV1, SDCBP, IGBP1, NCKAP1L, SYT4, SLC25A46, RAB2A, MCEE, MYOG, SRPK1, MLF1, PTK2, PF4, UBQLN2, UBE2S, MTMR4, PRNP, PYDC1, SORBS1, WASHC1, TAB2, SMAD4, PPARG, PREB, ITPKA, MARCHF7, OR4D2, NETO1

Column: peerj-13-20467-s006.xlsx-c5_go_v2023_2_Hs_symbols-Unnamed_794
Genes (192): LARGE1, NPAS4, POU5F2, SYT1, ZBTB1, SLC24A1, NPLOC4, TTF2, SLX1B, TRPV4, SIRT3, PRKG1, PYDC2, ITGA4, ITPR1, RHBDF2, KHDC3L, OGA, TSPAN18, MOB4, ZNF282, VAT1, RPL32, TAC1, MON2, MFN2, SSH2, SIX4, TCF24, RYR2, TERT, MAP3K5, SPEM1, RHO, LRRK1, PGC, TTLL12, MTNR1B, VRK1, UCN, MYRF, STK11, IL36R, SPATA31C2, MECP2, RPL29, SORBS2, TAF5L, TRIL, SLC48A1, TLR8, PRAMEF25, PGLYRP4, SOX12, NEO1, SORBS1, TRIM3, SMAD4, LRP4, KMO, PRKCB, ZBTB2, ITGB2, NCKIPSD, SHTN1, PRAP1, TIMP1, TSC22D1, SEMA3E, SIN3A, RXFP1, SYT5, PPP1R2C, SPI1, COXFA4L2, TARS1, SLC18A3, SLC8A2, OR10A7, SMURF2, XRN2, TNP1, ROBO4, GNPAT, HELQ, WNK4, NFIA, STX4, MTHFD2L, PLAU, THY1, UBE3A, SOX9, NANOS3, LAMB2, SLC16A8, PPID, PDZK1, SPHK1, SDCCAG8, KCNG3, NKD2, ITGB1, PRPF18, INSRR, MAPK8IP2, RAB2B, PREX1, PKNOX1, SLC40A1, TRRAP, KLHDC10, MAD2L1, NPRL3, VAMP3, SPP1, STK33, IGF1, PRKCZ, PDGFRB, SUMO1, SESN3, SAP30L, ID2, PRRX1, NDFIP1, UNKL, TUBB4B, TCP1, SYNGR1, OR2A14, LHX8, PNPLA5, POU6F2, RDH5, IL6, KAT5, STK32A, OR4D5, TRIP12, TUBGCP4, SKIC8, SOD1, MARK3, POP5, RPL11, PPP1R12B, MUC1, TSC1, LDB1, UBQLN4, TNFSF10, PRKCE, NKX2-4, WASHC2A, UFM1, SMAD5, MTCP1, STC2, MYLIP, ZMYND15, NKX2-1, NEUROD1, PGLS, PDGFD, MLLT11, LOXL3, PRR7, LORICRIN, PDK1, PRDM9, SSTR1, PTK2B, OTC, SEPTIN2, LMAN1, PPCDC, NF1, P2RX1, ZNF335, ONECUT1, SERPINA10, MAP1LC3B, NPAT, PCYOX1L, SLC26A5, IRF7, JPH3, KIF26B, RNASEL, PTGIS, TASL

Column: peerj-13-20467-s006.xlsx-c5_go_v2023_2_Hs_symbols-Unnamed_795
Genes (186): IRF8, SLC24A2, RAB3GAP1, ZBTB20, UBTF, PSEN1, ITGB3, STK11, RHOA, RELA, WNT10B, OR4D6, TAC4, SSTR1, SPATA31D1, SPINK1, SNAI2, NETO1, TTBK2, SEPTIN4, RPL3, SLC46A2, PNPLA6, SLC8A3, OR10AC1, PPCS, RNF128, KCNG4, PRKCD, SLC39A12, VAMP7, ZNF683, TUFT1, SYT7, STMN1, OR2A2, SSTR2, PRPF19, MAPK14, SAPCD2, MAEL, PGR, RPL23, LHX9, NASP, P2RX2, PGLYRP1, RXFP2, SULF1, IL6R, PDGFRA, TSC22D4, LEF1, STMP1, PLA2G1B, SLC18B1, PRC1, SEMA3F, TTI1, LARGE2, SORBS3, PRAMEF27, PDPK1, NF1, MAPK9, YBX1, NPPB, NFIB, TSPO, SEC22B, SPRY1, POU6F1, SERPINA11, NAP1L1, MTHFS, PHB1, TAX1BP1, MYO16, TRIP4, SMAD6, IFFO1, MPPE1, IL1RN, SFRP4, PDCD6IP, SIRT1, MED1, S1PR1, WASHC2C, PPEF1, SLC16A9, TESC, TTLL4, TRIM72, GNPDA1, SIRT4, TNFSF4, PLCB1, PREX2, NPY1R, NPM1, MOGAT1, SYT10, TUBB6, SKA1, NF2, TCF3, PPL, PYDC5, ITGB1BP1, URM1, HELZ, UBXN6, SLC5A1, ITGA5, PTGR1, KLHDC2, SKIL, TLR9, IP6K2, PTK6, KIF27, UHMK1, NDUFA5, SP100, VDAC1, RPL34, PDK2, MTOR, NDUFS7, LPXN, TRIM9, MARVELD3, IGF1R, PPP2R5A, JPH4, KAT7, ZNF3, NKX3-1, ZNF148, TARS2, PROC, VTI1A, SKI, SOX13, ITPR3, PRKCI, UNC119, SLX4, LRRK2, NDEL1, PER1, KLHL22, MGARP, ROCK1, SORL1, TSPAN17, LAMP2, TNP2, SYNGR2, ZBTB16, MAP1LC3B2, OTULINL, MECR, RHOQ, LMAN1L, MXD1, SMARCA2, KIR2DL4, TAF6, OGT, NPPC, LPAR1, LRP8, STK32B, TIMP2, POP7, NKX2-5, SPEM3, TCTN1, TWIST1, ONECUT2, KMT2D, PRKD1, PREB, MMS19

Column: peerj-13-20467-s006.xlsx-c5_go_v2023_2_Hs_symbols-Unnamed_796
Genes (191): MED1, PTGR2, SPECC1L, WASHC3, ITGA6, LARS1, NPPC, SSTR2, ULK1, NDUFA6, LARP1, MNS1, NPR1, SENP6, SLC24A3, RPL26, SPATA31D3, SMC1A, LRCH1, PYHIN1, MAZ, TMED10, TSPAN15, TCF4, TARS3, PLCG1, SERPINA12, PROS1, IHO1, ZBTB22, TSSK1B, NKX2-6, TCTN2, PDGFRB, IGF2R, SIRT6, NPR2, TTLL5, UCP2, SLC5A7, UBA52, PDPN, IL2, PNPLA7, SYT8, SLC39A3, P2RX6, HELZ2, ITGB4, KATNA1, SOX8, ILK, PGLYRP2, SBDS, KCNH1, PRAMEF33, TTBK1, STOX1, ROPN1B, LRRC43, NBN, TTI2, MMGT1, PRKG1, MGME1, ZNF318, PLAC8, STOML2, TIMP3, TBK1, NKX3-1, NDNF, PTPN1, MXD3, VCP, ZP3, RAB3GAP2, MAPK3, SSTR3, MAPRE1, SPATA2, OR2A25, NEU4, LMAN2, MTIF2, WWTR1, PPEF2, RPL30, PPP1R35, RPL35, KISS1, NAP1L2, PPAN, TACR1, SPRED1, VDAC2, NPY2R, PHB2, OR10AD1, POU6F2, SIRT5, RFPL1, LIF, IPO5, SLC1A1, KLHDC3, SYT4, MUC1, PPP3CA, PRKCQ, PSMC4, PPIP5K1, LRCH3, SMAD3, SPP1, PRKCE, YBX3, LEP, OPA1, ITGB2, SLC7A11, TSG101, TAF6L, TNS2, ZBTB7B, NF2, STK32C, KRAS, MYO6, MAP1LC3C, MAP10, RNF139, NECTIN1, SMAD7, MOGAT2, SLC12A2, MED28, TRIP10, TTC17, SOX4, SLC17A1, SKA2, SFTPD, PRPF3, TRPC5, ZNF296, MUSK, LTF, TESPA1, TMBIM6, MRC1, SEPTIN5, KLHL31, OR4D9, GNPDA2, NLRC4, SULF2, STK39, NFYA, RHOB, TUBB8, PSG9, SYNGR3, UMOD, PPM1D, RXFP3, VTI1B, SPG11, TONSL, PRCC, IRF9, JSRP1, PDCL3, JADE1, NIN, PGRMC2, TYMP, VAMP8, PDK3, PRELID1, OXA1L, PRKAG2, SUMO2, USP4, SPRY2, SOS1, SALL1, PHB1, SLC9A1, SEMA4C, RNF111

Column: peerj-13-20467-s006.xlsx-c5_go_v2023_2_Hs_symbols-Unnamed_797
Genes (192): TBKBP1, MAP1S, TMC1, LARP1B, MAP1A, RXFP4, STX4, SUMO3, SLC4A2, RPL31, TOMM70, STRA8, SPHK1, IRGC, OMA1, TACR1, KAT5, MAPK7, PGLYRP3, MEDAG, MTIF3, ING1, OPHN1, RPS3, SLC9A2, ZBTB24, ITGB3, NFYB, SYNJ1, SCAF11, RNF115, PPIP5K2, PSPH, YJU2, PRAMEF4, NCAPD2, IQGAP1, ZNF35, P2RY1, TAF7, ULK2, PRSS56, HFM1, SP100, NKX3-2, UBP1, PDK4, TTPA, NIPBL, IGFBP3, PRPF31, TRPM2, SLC24A4, PRKCD, SSTR3, TUT1, SPTBN2, LTK, MAPRE3, SLC17A2, MMP9, ITGB5, SAPCD2, TTLL6, PPIE, SERPINA2, PLCG2, VAV1, TTC8, TMEM106A, ITGA7, RAB11FIP2, SEPTIN1, SGCB, TRPV1, PPARA, IK, OR4E1, LEP, PI3, JAGN1, RPL35A, TCF7, PDX1, GNPNAT1, TAFA3, SLC26A5, PRKD1, MYO7A, SLC7A5, SPG7, MUL1, MRC2, SMARCA2, UMOD, TUBB8B, SUN2, PPP1CA, SLC9A6, NR0B1, VDAC3, MFSD2A, LRGUK, ZP4, MOGAT3, SLC12A6, SYT7, PREX1, SPATA31D4, LMAN2L, MXD4, TIMP4, KIF2A, NOAZFP, NPY5R, SMC1B, TCF25, MVP, STK33, TSSK2, KATNB1, OR2A4, UPK1B, KCNH2, NPR3, TWIST1, WASHC4, LRCH4, NLRP1, SPRED2, KLHL12, MPHOSPH9, MCC, SIRT6, SLC66A2, SLC1A3, VEGFA, TOP1, LIG4, PHB2, OR10AG1, LGALS1, RAB5IF, PDPK1, RHOBTB1, SMAD4, IL20, MGST1, TFE3, NFKBIA, WASL, RPL37, TERF1, PTPN11, KSR1, ZC3H12A, PDE10A, SPX, NPTX1, PRDM11, PTGR3, UNC93B1, LRRC4C, NAPEPLD, SEPTIN6, USP44, PPP3CB, KMT5A, KIT, SIRT7, NKX2-8, PAFAH1B1, PPP1R36, NEURL1, RFPL2, RNF14, SOS2, PRKN, NECTIN3, SPRY4, PSMB10, NDUFA7, PLAG1, SYT9, SEMA5A, PNPLA8, XIAP, SSTR4, SP3, PRKCG, NDRG4, SOX9

Column: peerj-13-20467-s006.xlsx-c5_go_v2023_2_Hs_symbols-Unnamed_798
Genes (191): SPAG5, MPLKIP, VCAN, PPT1, PERCC1, TWF2, LMTK2, MGLL, IL20RB, RHOBTB2, SLC24A5, MAPRE3, SKI, SEPTIN2, LACRT, MAPT, USP5, SP7, MVP, ITGB5, IKZF1, RAB6A, TMF1, PRKN, NPSR1, MYADM, WDR83OS, SERPINA3, IRGM, PIEZO1, RUNX1, PIK3AP1, PAK1, NLRP12, PRKAA1, U2AF1, SEPTIN8, SYP, MXI1, TAF7L, UNC13B, RAB29, NEXN, TUFM, SPI1, OR4E2, NDUFA8, MRGPRX2, SLIT1, SLC15A4, ITGB6, NKX3-1, MEF2C, NCAPD3, SSX1, KLHL13, P2RY12, PPARD, MPC1, PGLYRP4, NR0B2, PRMT1, NDUFAF4, PDPK1, SLC9A1, MYO9A, PLEKHG3, YJU2B, NLE1, SPTBN2, SLC6A4, ING2, TTLL9, TRPM4, PRC1, SPATA31E1, KCNA1, LGALS2, LRRC56, SEMA6B, KCNA5, SLC9A3, SYT9, RPL36, SPTBN4, NBL1, UBA1, SLC17A3, NLRP5, ITGA8, PRDM7, KCNH3, PPP1R37, OR2A42, OPN3, STK35, SGCD, IRAK1, SMARCB1, SOX7, TERF2, MCL1, SSTR5, USO1, LIMK1, MAP1B, VPS13A, PDZK1, PON1, SRCIN1, IHH, NEDD4, PSMA1, TOX, NR2E1, NGFR, PHF2, HHAT, KIF2B, SUMO4, PRKCI, PSMB11, SLC4A1, ULK3, PLAGL1, MTOR, TTN, GOT1, TMC2, SPICE1, SPRY2, RPL32, OR10C1, LRFN5, SP1, SMC2, VEGFB, PRKCE, MGST3, KITLG, TBK1, LYN, PPIH, ZNF449, LARP4, ZBTB25, TCF7L1, KNL1, SATB2, SLC20A1, RNF144A, MOGS, OPHN1, TP63, SLC1A1, XKR8, ZNF331, RPS15, TAS2R16, TRPV4, SYF2, TCOF1, PTCH1, NQO1, ZC3H8, SMCR8, PPP1CB, LETM1, PRAMEF5, UNC5B, STRN3, PDE1A, TSSK3, LRP1, CRIPTO, TXN, STX7, VPS35, NFYC, TGFB1, S1PR1, PRPF38A, PTPN13, PTGS1, RFPL3, MAP3K7, TIPARP, RNF126, JAK2, SYTL4, WASHC5

Column: peerj-13-20467-s006.xlsx-c5_go_v2023_2_Hs_symbols-Unnamed_799
Genes (190): MYOC, MPP1, GOT1L1, HIBADH, PRDM9, MYDGF, PPP1CC, SYTL4, SMAD3, PHF8, PORCN, ZNF346, ITGB6, VSIG4, PSMA6, LARP4B, MOSPD1, NHERF1, KIF2C, OR4F15, SLC25A12, SAV1, NR1D1, JPH3, KCNH4, MGST2, PERP, PTGS2, LAMA1, NGF, LRP8, SPI1, PTPN2, MPC1L, PLAGL2, PECAM1, PLET1, LRRC61, SMYD2, SIDT2, PTAFR, TP53, SPIRE1, SLC9A4, RFPL4A, TUBA3C, NCAPH, RAB9A, NCAN, TGFB1I1, SLC6A5, TENT4A, SLC20A2, MEGF10, PTH1R, SLC6A2, PPT2, TERF2IP, P2RY4, SEMA6D, USP7, NEFH, PAK5, MSN, LIN28A, YAP1, RPS20, SEPTIN6, TAF8, SYT1, SLC17A4, SREBF1, RHOD, MARK4, MARS1, RPL34, MACROH2A1, S1PR2, LMTK3, PPARG, MTPN, TCN2, USP17L2, KL, ST8SIA2, NR2F2, SLC11A2, SMC3, PRPH2, IL33, SUPT3H, TXNIP, VCL, TFEB, PRAMEF6, ORAI1, ARK2C, PIK3CD, LGALS3, VPS13C, PIEZO2, NKX3-2, YTHDC1, SPOCK2, KCNA5, TRPM5, TRARG1, NME6, KPTN, NLRP2, OR2A5, SLC30A9, SRC, TWNK, ISG15, STXBP1, TSSK6, MLC1, MAP1LC3A, SERPINA1, OS9, IL21, RUNX3, PDE2A, RNF144B, PPIL1, TUBA1A, TCF7L2, NPTN, KLHL2, NDUFS4, SLC31A1, TSPO, MYADM, VAPB, VASH1, U2AF1L4, SPATA32, STAT5B, NDUFA9, ZDHHC2, PRKRA, ITGB7, SPTBN4, PRCD, LRRC43, TACC1, SMPD3, ZBTB26, NODAL, UBA7, TBXA2R, SP100, SERPINA4, OR10D3, PPP1R3B, IKBKE, SLIT2, MICOS10, PRPF38B, PROM2, MYBBP1A, MAPK14, SLC7A10, VEGFC, UNC13D, WASL, LGALS9, ITGA9, TMIGD2, RPL36A, INPP5B, NF1, SPDYA, WHAMM, PRKCQ, PRICKLE4, KCNH5, STK36, IRAK2, PGM2, TYROBP, ZNF541, MCTP1, PF4, TLK2, TMCO1, RAB7B, TARM1, PRKAA2

Column: peerj-13-20467-s006.xlsx-c5_go_v2023_2_Hs_symbols-Unnamed_800
Genes (186): UBASH3B, MYOT, ITGB8, ROBO1, NLGN1, ZBTB32, TRPV1, MT3, MAP1LC3B, PIK3CG, VEGFD, MAPK15, OR4F16, SPINK5, SYK, TP63, PTGDR, PRAMEF7, SNAI2, SYT10, PRKCD, SMAD5, TERT, SLC9D1, VRK2, PRDM12, SNAI1, KLF10, PDE4A, RAC1, PRL, UBE2D1, MAT1A, NOG, SLIT1, PPP1R7, STAU1, MAVS, MTRES1, MSR1, PPARGC1A, SLC30A8, LIG1, NOP53, ZNF628, MPC2, PROX1, SLIT3, SLC6A4, TMEM106B, SPATA46, PRDX6, PAM16, RPL35, TGFB1, CRIPTO, LGALS3BP, RFPL4AL1, IKBKG, NHERF1, SEPTIN7, LLGL1, IL22, NKX6-1, MDFI, VDR, PTS, PTPN22, TUSC3, TACR1, KIF3A, RPL36AL, ITGAD, YBX2, SIN3A, TBC1D10C, NR4A1, LRRC14, OSR1, UNC93B1, OR2A7, NR1D2, OSBPL7, PIBF1, SLC22A1, NCAPH2, TCIRG1, TENT4B, INCENP, ZNF385A, NF2, NDUFAB1, GOT2, U2AF2, TRERF1, VASH2, SP6, ZDHHC21, RHOF, SPP1, SLC25A13, SERPINA5, SMC4, PFN1, RABGEF1, KCTD11, KRAS, KCNB1, MOSPD2, WDFY1, PRKD1, LARP6, SPIDR, VILL, SLF1, USP9X, STXBP2, PPARA, KLHL20, S1PR3, UBE2A, RPS3, SPIRE2, PTK7, TGFB2, IRAK3, WDR1, MGST3, LRRC61, NPVF, WNK1, SLC9A5, MAD2L2, SCN10A, SEMA7A, PPP1R1B, NEFL, TUBD1, USP36, TCFL5, PLG, TACC2, SRC, STAT1, LRRC7, PRRX1, INPP5F, MEGF8, SLC39A12, SLC17A5, SRF, TUBB1, HIPK1, LAMA2, STK38, SRI, S100A11, SERPINA3, NR1H3, UPF1, LPCAT1, RNF152, MYC, TAF9, PLSCR1, ISG20, MICOS13, KCNH5, JPH4, PSMB4, PRKACA, NLRP3, TMSB4X, YTHDF1, PRPF39, PELI2, MYLK, PRKCZ, PGM3, P2RY6, SLC6A9, SUV39H1, NCKAP1L, MLPH, TSPO2, PPIL2

Column: peerj-13-20467-s006.xlsx-c5_go_v2023_2_Hs_symbols-Unnamed_801
Genes (190): TMEM129, ITPR1, SERPINA6, IRAK4, PTPN6, PRAMEF8, MAP1LC3B2, VTN, SEPTIN9, JRK, VCP, MYOC, TSC22D4, SPRY1, OR10G2, SPMIP7, SMAD6, MID1IP1, SLC31A1, TENT5B, MYCL, SYT11, TEK, KIF3B, IKZF3, SNAPIN, NRAP, KLHL21, PACSIN1, USP9X, PYCARD, PPARD, NCOA1, XKR4, OTP, OTUD7A, YTHDF2, PRRT2, PLK2, PRLH, IL22RA1, KCNE3, ZNF385B, ITGBL1, MTRF1, PRPF4, SPAG9, TBC1D21, MMGT1, LRRK2, LPCAT2, NOX5, SUPT6H, SMCP, MDK, NMD3, RPS6KB1, LRRC17, PFN2, SLC22A17, PRKCA, KCTD19, UBE2D3, SLITRK1, ITGAE, NR1H2, SLC17A6, VPS33A, RPL35A, NEDD9, PDE4B, MPV17, ZNF830, LLPH, KSR1, TUBE1, S100A8, PSPC1, RHOG, PRAP1, PRKAG2, UBE2B, GPAM, ROR1, PTPN18, ING1, S1PR4, SNAI2, TMEM163, KLF4, RAC1, NOLC1, LGALS4, TGFB3, PRPH, RPL37, SVBP, ZFHX3, TTPA, SLC9A6, SIRT1, LARS1, MST1R, MEIS1, OR4F17, SSTR4, UBASH3A, PID1, PRKCE, PIRT, TACC3, PPP1R8, ZBTB33, STK38L, POGZ, SERPINE2, ZBTB7A, WFDC1, SCN5A, MOXD1, NDUFAF1, MTA1, MAX, TEAD1, SPPL2A, TICAM1, SLC9A3, TAB2, PIK3R1, SPN, OR2AE1, RILP, SMAD1, SLC8A1, MYPN, PHLDA1, UVSSA, LAMB1, PPIL3, TRH, USE1, NEFM, PANK2, WHAMM, PRDM1, VIM, NR1D1, NR1H4, NMI, MAPK3, TACR2, SRCIN1, TAF9B, MICU1, MAT2A, SERPINA4, PTGDS, TPR, INS, STAU2, MYLK2, NHLRC1, NKX6-2, SSNA1, SPTBN1, SLC25A14, CRIPTO3, KCNH6, UBAC1, HIPK2, PGF, RNF180, STAT3, TUBB4A, TESK1, WASF1, PSD, VAV2, TNF, SLF2, MAK, SLIT2, LSM14A, RAC2, PRKD1, UFL1, PROK2, IST1, LIG3, NFASC

Column: peerj-13-20467-s006.xlsx-c5_go_v2023_2_Hs_symbols-Unnamed_802
Genes (189): ZBTB34, VCP, USP4, LIG4, TTBK1, MALT1, LRBA, MATN1, SLC39A4, VAV3, RAC3, ING2, ITGAL, SNAP25, IL10, KCNH7, PACSIN2, IRF3, STC1, ROR2, UBE2A, ZMIZ1, RHOQ, NKX6-3, TARBP2, KLHL22, LACRT, RPL37A, SQSTM1, PPP1R8, TFRC, MYCN, NETO1, NR3C1, SYVN1, VPS4A, MEIS2, NDUFB1, TUBG1, SLC17A7, ULK1, RNF185, SLITRK2, PRPF40A, TACR1, OR10G3, LARS2, MAZ, ITCH, WDR93, VAMP2, SLC22A2, MMP12, LMO4, KDM8, NIBAN1, PID1, SNRPA1, NOS1, SLC25A18, MTRF1L, TNFAIP3, TMEM132A, VPS25, TBXA2R, MTM1, SERPINA7, LZTS2, TEAD2, THBS1, MDM2, PIK3R6, WIPF1, PTGER4, OR2AG1, NPAT, SPRY2, TRAPPC12, NRARP, OTUD7B, SYT12, PGAM1, PRKDC, STAT5B, S100A9, SRP68, PRKCE, INSL3, SERPINI1, PIK3CA, SRMS, SGSM3, WBP1L, VPS54, PHACTR4, MTCL1, LRRC19, ZP3, TRIB3, JUP, MRPL18, OVOL1, YTHDF3, PRPH2, MYLK3, POMC, IL22RA2, XKR5, WNT5A, RAC2, PRKCD, SMAD3, RILPL1, MYT1L, MPDU1, PYCR1, TARDBP, NNMT, NCOA4, GPAT2, NR1H2, PPP1R9B, TMEM165, TECTB, UBE2I, PRDM12, PTEN, PDE4C, TADA3, TFR2, MYOCD, KIF3C, SMAD2, STK39, PTPRB, KCNH2, PRKCQ, UBE2D3, SMAD1, TTPAL, SSTR5, TGFBR1, SMG9, SERPINA5, KLHL25, MAPK8, SCRIB, MICU2, PTPRR, PPARG, SIRT6, PSEN1, NFIB, OR4F21, S1PR5, RPL36, MAP1LC3C, PKD1, NEFL, HIPK3, PLP1, RPS7, AFG2A, LAMB2, PRNP, LRTM1, SPARC, ZNF385C, NMT1, SUSD4, SLFN11, LGALS7B, MIF, PGK1, NCOA2, SLC9A7, NR1H3, PRDM14, SLC9A5, ITPRID2, SPPL2B, SRGAP2, SOD2, PRAMEF9, PARK7, ZBTB7B, SPTA1, TICAM2, ITPR2

Column: peerj-13-20467-s006.xlsx-c5_go_v2023_2_Hs_symbols-Unnamed_803
Genes (189): KCNH8, RNF19A, MTUS1, STC1, PTGER3, TAF10, SMAD2, NR4A1, ST7L, KHDRBS1, WDFY2, PRDM15, VEGFA, PDE4D, JAM2, PTPRC, ING3, UBE2O, KLHL24, PKD1L1, TRIM16, ITGAM, TIFA, SMAD4, TRIM27, ITGA2, RAB14, NDUFB10, MOAP1, YME1L1, MAPKAPK2, SSH2, PLPP3, ZNF703, TADA2A, PSMC6, SPART, SPRY2, PRKG1, NPM1, MEAK7, WIPF3, SPATA6, SRC, IL11, LRTM2, XKR6, TMEM175, VTN, LMNA, PTK2B, MBD2, VPS4B, UBE2E2, PAK1, TFRC, OR2AG2, LAMC1, LMX1A, TIA1, ZBTB37, IL23A, MACF1, VCP, SLAMF8, ZC3H8, NGDN, TTLL7, SLX1A, MAML1, NCOR2, MR1, RAET1E, STK4, ZAR1, RPTOR, ULK2, GPAT4, PGF, NETO2, SVEP1, PPP2R1A, KCNJ10, TBC1D20, TUBG2, UBE2B, HIPK4, NME2, STAM, LRRC32, KLRC2, KIF4A, TULP1, SOX10, PROK1, NRCAM, OR4F29, TEK, PRICKLE1, NR1H4, SSBP1, SRGAP2, SETD1A, NOD1, POU1F1, RANBP2, SNCA, PRKD1, XCL1, LAMTOR1, SART1, TEAD3, SERPINB1, LRP1, PRKDC, SYT13, NOS3, TGFBR2, SMO, PPARGC1A, TGFB1, SLC17A8, MTRFR, PHB1, MTMR2, TMEM168, NOL6, SCX, MAP1S, VSNL1, LGALS9, RHOU, STC2, SH3GLB1, KANK1, SCTR, ZNF385D, IRF5, TBP, SRPK1, LCAT, UHRF1, PSEN2, OVGP1, PRDM1, PGR, SLFN13, OVOL2, MYOZ1, NR1H3, MICU3, PRKN, SNU13, SLITRK3, TACR3, SLC22A4, MYO3A, INSM1, ZPBP, PYCR2, NEGR1, TNFRSF14, VCPIP1, USP5, PIK3CB, NCOA3, SLC9A9, SLC9A6, JAK1, PRR4, PIGA, TCIRG1, MAVS, SLC25A22, PJA2, SERPINA9, ROS1, RPL36A, PPWD1, PTCH1, MRS2, OR10G4, MEN1, PRPF40B, NAGLU, NKX3-1, RILPL2, PARL, MYF5

Column: peerj-13-20467-s006.xlsx-c5_go_v2023_2_Hs_symbols-Unnamed_804
Genes (192): RIPK1, VIPAS39, TRIM24, ITGA5, STK40, LAMTOR1, MYO3B, SLITRK4, UBE2C, NDC1, LCMT2, NANOS1, PIGB, ST8SIA2, KCNIP1, SLC9A7, PDE5A, WDR5, KIF4B, ST18, PRMT2, SLC10A7, RHOV, RPL38, XIAP, NOD2, UBE2N, PTPN11, KAT2A, VAX1, SLC17A9, TIA1, NGEF, NRG1, NR1H4, PPM1L, SERPINB10, SREBF1, RAET1G, PRLH, PTEN, SETD2, ZEB2, RPE65, NOBOX, TAF2, VHL, INSR, KLHL25, TBC1D5, LONP1, RNF19B, TBPL1, MS4A1, LRRK2, ZP3, POU2AF1, TMED2, MON1A, SYK, IL23R, SRPK2, PRDM11, SNCAIP, MAD2L1, GPD1, KLRC4-KLRK1, SPATA6L, PHB1, XKR7, NEDD4L, OR10G6, SRGAP2C, PTGER4, TMEM37, STAT5A, SLX1B, USP6, MIEF1, MESP1, ZDHHC8, TGFB1, PSRC1, SERPINB1, LMX1B, PLA2G10, NPM2, ZBTB1, ING4, PTPRJ, SMAD3, SH3PXD2B, NR1I2, TCN1, PRKDC, OR4F3, HK1, NLRP12, SLC22A5, URI1, TNFRSF1B, PRIMPOL, PYCR3, SLC25A23, UBN1, MRAP, SASH3, PLVAP, JAM3, MAP2, PPP2R1B, PRSS22, NDUFB11, PKD1L2, PRKN, SMAD6, TULP3, LST1, MBD3, MECOM, OVOL3, SLU7, SOD1, VEGFB, SPEF1, NOTCH1, WBP2NL, WNT11, P2RX7, TIRAP, LAMTOR2, STC2, SSX2IP, STK11, VWA8, RRAGA, PSMA6, MTUS2, MYF6, TRIM28, NEURL1, TUBB3, SLC9B2, SRF, TADA3, PRDM16, OR2AJ1, SIGMAR1, MTMR6, PROCA1, VWA1, PIK3CD, MAX, KCNJ2, IRF8, LRP2, PARP1, NR4A2, RPL36AL, PRP4K, NES, TGIF2, SNAI1, KIAA0753, SYT15, SDK1, MYOZ2, ZPBP2, TEAD4, TF, RASGRF2, RACGAP1, PTGES, MTRR, PALM, TUBGCP2, VMA12, IL12A, PHACTR4, MAP2K1, SMC3, SOX11, NOP9, MAPT, ZBTB38, SPRY4, ITGAV, TADA2B, JAK2, PHB2, ZNF407, LGALS9B

Column: peerj-13-20467-s006.xlsx-c5_go_v2023_2_Hs_symbols-Unnamed_805
Genes (184): TCEA1, LRP6, WRN, SDK2, PTK2B, ZBTB7A, PTPRO, SLC9C1, SPHK1, METRN, TCP1, SLC39A9, KLHL3, JAK3, STOX2, TAF7, SRP54, NR4A3, SEZ6, PALS1, TNF, NEDD9, SMAD4, NR1I3, PRKRA, RIPK2, MIEF2, NODAL, SCARF1, SRPK3, JAML, KLRF2, PLXNA1, ING5, SPATA9, PAFAH1B1, RILP, STARD10, IL25, PLA2G1B, STAT3, PSRC1, WDTC1, NF1, WFS1, ZSCAN2, RNF217, USP2, XRCC5, SLC11A1, NDC80, OR10G7, UBE2D1, THBS1, SNF8, SMTN, KCMF1, LNX2, PIK3CG, PKD1L3, KIF5A, PIBF1, RPL39, VCAN, TUBB4A, TKFC, MEFV, NOTCH2, SLX4, TNFRSF21, STAT5B, MARK2, SERPINB10, SOX2, MON1B, SERPINB12, KIAA1614, VPS11, SLITRK5, PTPN2, SRRD, LTK, MYOCD, TRIM37, LGALS9C, PRKAA1, PSAP, NRP1, HK2, SMAD3, MRAP2, TAF1, RPL37, TUBGCP3, TWF1, VEGFC, MT-ATP6, SNAI2, RRAGB, TCAF1, MTMR9, UBOX5, MBTD1, PTGES, LAMTOR2, ZFP36, ZBTB39, SHANK3, NOTCH1, STING1, UVRAG, NR2E1, TMEM259, IL12B, TEF, MVB12A, NLRP2B, SOHLH1, VWF, INTS13, TAL1, PRDM12, PDE7A, NAP1L2, PTK2, GPD1L, TFPI, STKLD1, SLC18A1, NOC2L, POU2F1, PARP11, PRDM2, UBE2NL, PIGC, ITGAM, PPP2CA, SMAD7, TMEM38A, MBD2, NAIP, RACK1, TGM2, RPS6KB1, WNT4, MAP2K2, QARS1, PRMT5, NEURL1, MVD, MAD2L2, NPPC, SYT17, ITGAX, SREBF2, PPP2R2A, SLC9A8, TAP2, RAB3A, PRPF6, XKR8, PABIR1, LSM14A, PRPS1, LDB1, LPCAT3, NDUFB2, RAET1L, TIMM10, KCNIP2, IRGM, TRIM25, ZNFX1, ZNF593, LAMTOR3, NGF, PHB2, KCNMA1, SLC25A25, OR2AK2, SLC23A1, SRC, ZP4, RASGRP1

Column: peerj-13-20467-s006.xlsx-c5_go_v2023_2_Hs_symbols-Unnamed_806
Genes (187): LIF, MBTPS2, IL13, SMARCA2, SOX4, SERPINB11, STRA8, PAPPA2, GPD2, NANOS3, SMTNL1, LPAR1, RAG1, TFR2, SMO, PRPF8, NR2F2, XRCC6, PRDM4, VCL, LRPAP1, VPS13A, MAT1A, VPS18, VAC14, MAP3K11, STATH, MCM2, KLRK1, TMEM38B, JCAD, PIGF, SS18, MX1, RNF31, MVK, PLA2G2A, SNCA, INIP, SOHLH2, IQCF1, LRIG2, ZNF622, MRLN, IRS1, SNX18, STK39, RRAGC, PTPRQ, TRIP12, TNIP1, UBE2D2, USP3, RIPK1, TXN2, RABGGTA, SFRP1, MEGF8, VEGFD, PTPN22, PPP2R2B, TCP1, RTN4, NGDN, LYN, KCNA2, TAOK1, NAPA, PARP16, MAEA, LAMTOR4, STK11, KIF5B, SMPD1, TNFRSF8, NPR2, PIK3R1, ZC3H12A, WNK3, WRNIP1, PRKRIP1, PKD2, MVB12A, MYOD1, SIX4, TCAF2, KIF11, STARD8, LAMTOR3, TFAM, NDUFB3, METRNL, PHEX, SRI, LDHC, PRMT6, RAD51B, ZFP36L1, UHMK1, SSBP3, STAT3, NMI, STAT5A, TIMM10B, PAK1, NRP2, RB1CC1, TLR1, IL27, TARBP2, PRDM13, PSENEN, SMAD7, MIGA1, SEC24B, PRNP, SLC18A2, PSTPIP1, UBE2T, MT-ATP8, YEATS4, SPATC1L, JARID2, OR2AP1, HK3, ZSCAN21, THPO, ZBTB4, TWF2, STRADA, PTK6, TAT, NR2C1, SPINK5, NDN, LST1, PRPS1L1, PHIP, SLITRK6, NEFL, SLC9A9, KLHL40, OR10G8, SCARF2, PTK2B, TCP11, SLC25A27, KCNN4, RNF40, SLC23A2, TUBGCP4, SERPINB3, SRF, NF1, PABPC1, RPL39L, SLC9C2, TRIM63, PICALM, PTGIS, XKR9, NOTCH1, TMEM67, RPL37A, PDE7B, NOTCH3, PRKACA, ITGB1, WFS1, MON2, NOP53, KCNIP3, MAP2K3, ITGAV, SYT2, QDPR, THEMIS2, PPP2R1A, POU2F2, SLC11A2, NRIP1, PLXNA2, OR4F5, NGFR, TAF10, NPAP1, XIRP1

Column: peerj-13-20467-s006.xlsx-c5_go_v2023_2_Hs_symbols-Unnamed_807
Genes (185): TCP11X1, MX2, KCNQ1, RNF41, SOS1, SMARCA4, PPP2R2C, TNFSF4, RCE1, NGF, TELO2, PRKCD, MCOLN1, PSTPIP2, UBE2V1, SLC9A8, TIAM1, TUBGCP5, INO80, OR10G9, METTL14, PIDD1, PLA2G2F, TCF7L2, STK32A, MAGEL2, IL27RA, NR2C2, SLC24A1, PSEN1, STC1, VEZF1, CNOT12, STRADB, WNK1, NDUFB4, ZP1, RUNX2, VAMP1, PTPRT, STAT5B, SRM, VPS28, ITGAX, SPIRE1, LILRB1, TRMT112, RIPOR1, LRRK2, SMO, TRIM68, NBL1, STEAP1, MT-CO1, RARA, TMEM63A, RNF8, NPC1, SLC12A1, NAV1, PTK6, PIK3R3, PLXNA3, PHF14, SNAP25, SCGB1A1, YES1, PPT1, KMT5B, DRC9, PTK7, SOX7, MAP4, ZNF638, ITGB1BP1, POU2F3, TBX1, MPC2, KIF13A, OR2AT4, PKD2L1, SLC9B2, NELL1, RRAGD, VEGFA, LTA, QKI, NAAA, LYPLA2, TAF5L, PARP6, RAI2, TASL, SYT3, PRORP, SEMA3C, NOTO, MAP2K4, TFAP2A, SORCS1, PIGG, PTBP2, NSD2, JCHAIN, UCP1, ST3GAL1, SPDYA, VPS13C, MYCBPAP, KCNIP4, KCNA5, SERPINB6, XIRP2, UBE2D3, PARD3, TICAM1, SNX30, PRDM5, WNT1, LRRC8C, PTGS2, MYOG, TIMM13, PROX1, NDP, IRS2, PTPN6, UIMC1, USP9X, STRBP, NOTCH4, HKDC1, STRN3, NFATC2, LAMTOR5, PDE8A, SMPDL3A, SSH1, PRPS2, NR3C1, MIGA2, SMAD4, MS4A6A, OR4F6, PRDM14, XRCC5, TAOK2, GPER1, PSMC3IP, SNCB, TFRC, SERPINB12, SFRP2, NAB2, KIF5C, MBD4, LPAR3, ZC3H12D, NR5A1, IL17A, YIPF4, NHERF1, MEIS3, LGALS4, KLHL41, NSG1, ZFPM1, PALB2, TXNRD2, TLR10, MC1R, NNMT, TMEM9, STIM1, PABPC4, LAMTOR4, RABGGTB, SSNA1, SMAP1, PIBF1, JUN, SLC18A3, ZBTB41, SLC25A28, NOS1

Column: peerj-13-20467-s006.xlsx-c5_go_v2023_2_Hs_symbols-Unnamed_808
Genes (190): VAMP4, GPI, PRPF19, TGFA, NFE2L2, HLCS, STK11, LTF, NDRG3, SSTR5, MCAT, UBE2D4, TAOK3, PDE8B, PIGH, SOX17, TRIM72, PRRT2, SNCA, PTK7, RPL38, MCTS1, NSG2, PPP2R2D, ITGB1, SLC24A2, PSMD14, STRN, XRCC6, KCTD17, SLC25A3, SCRIB, NDUFB5, ROM1, PTGES3, NPAS1, MITF, TEKT3, YTHDF2, MIPEP, SUFU, SORCS2, JDP2, SLC12A2, NEURL1, PALLD, NSDHL, PINK1, NSFL1C, RTKN2, KIF14, TIMM17A, PID1, SMPD1, SOX9, ZBTB43, WNK3, KCNJ1, RAX, TICAM2, TMF1, SPP1, QPRT, NOX1, STK32B, PARD3B, RMC1, TNXB, TRRAP, VHL, TUBGCP6, PTPRC, SMARCA5, STEAP2, MYCBP2, PHGDH, PWP1, RYK, TNRC6A, JUP, SMARCC1, SMOC2, KLHL42, PRPF18, IQGAP1, MYD88, VEGFC, OR10H1, PTPN20, LAPTM5, PSMB2, MAP10, TIAM2, LAMTOR5, TAF9, SPEF2, PRKCE, SLITRK3, STAT1, WNT3A, PTN, STXBP1, RARRES2, IL19, UBE2V2, PKD2L2, SYT4, UNC45A, NBN, SERPINB13, SH3GL1, STC1, TENT2, PRPSAP1, SSX2IP, KMT5C, STYK1, IRS4, MEN1, LRIG2, RPL3L, WASHC1, ZC3H13, NBL1, MAP6, ZNF675, NPC2, ZP2, NRARP, PLA2G5, SMPDL3B, MCIDAS, UXT, TENM1, OR2B11, UBB, SNX6, NGFR, MSR1, PARP8, NR2E1, ITGB1BP2, LRRC8D, NNT, ZBED3, SRSF3, MT-CO2, PRDM9, PRDM16, NIN, PTK2, SMO, SEMA6A, TFAP2B, SLC18B1, MAP2K5, TMEM63B, KIF6, RALA, SMIM22, TBX2, METTL3, NOS1AP, ZFX, RDH10, MYT1, PLXNA4, PRDX6, INO80B, SERPINE1, VPS13D, LST1, SNX4, UGT1A1, TBK1, TLR2, LZTS1, RNF5, OR4K1, LGSN, LILRB2, NCK1, POU3F2, NAALADL1, YIPF5, CIMAP3, IL2RA, PABPN1L, MS4A6E, KCNB1

Column: peerj-13-20467-s006.xlsx-c5_go_v2023_2_Hs_symbols-Unnamed_809
Genes (187): STAT3, NOD2, KIF15, MT-CO3, YIPF7, PRPF19, VAX1, PLXNB1, PRDX5, TIMM17B, NGF, TBCD, TGFB1, PTPRJ, UGT1A10, ZG16B, TERT, STAC, SMURF1, POU3F3, ROPN1B, MAP1A, TEX101, SLC25A37, PIP, RPL39, ZNF75D, SRSF7, TIMP1, UBE2E1, RPL4, LARS1, ITGB3, IL31RA, STK32C, PRPF40A, SNX7, SOS1, MCCC1, PIH1D1, MEX3C, KIF7, UCHL1, SLC12A3, SUN1, INO80C, LILRA2, MESP1, PWP2, KANK1, SYK, KPNA6, VPS16, IL1A, SPARC, SLC19A1, LTBR, GPLD1, MAP2K6, SULT1A3, SERPINB2, VAMP7, OR4K13, MS4A7, STEAP3, MYF6, UQCC2, PALS1, TANK, NEUROD1, ZP3, JMJD1C, LRRC8E, NLGN1, NPAS2, SNAP25, MTCH1, PVALEF, LANCL2, ZC3H14, SNTA1, TRIP4, VNN1, SERP1, NRDC, SH3GL2, PACSIN3, SLC24A3, RTN4, RNASEK, KCNC4, MYT1L, SMO, SMARCD1, TXNDC9, ITGA2, NAGK, PTPN22, PKDREJ, TBX21, WNK4, ITGB2, PRUNE1, TWF1, CIMAP3, STAG1, PRKAA1, SPRED1, OR10H2, IQSEC1, TFAP2C, PRPSAP2, SNAI3, QRSL1, LILRB4, PPP2R3A, RASAL3, NOX4, PTK2B, VPS4B, KLHL7, RAX2, ZBTB45, PSME1, SOX30, TOMM70, SAMD10, NBN, NCF1, MYH9, TNRC6B, PCID2, NTRK2, OR2B2, HLTF, PTN, KCNJ10, TLR2, WNT5A, SDC4, NECTIN2, RARA, PDE9A, NPEPPS, TLR3, TMTC3, PRKDC, SMAD4, MAP6D1, NSMF, NSL1, MKKS, LZTS3, NOX5, STC2, SOCS2, NCK2, RDH11, STOX1, SORCS3, MCRS1, PYCARD, PSMC6, LRP1, YME1L1, NDUFB6, WBP1L, PARD6A, STX16, UBE2W, NR2E3, ZEB2, LY96, RNFT1, SPEM1, SERPINE2, TBXA2R, YTHDF3, SYT5, MCTS2, KCTD7, NINJ1, SMARCAD1, TMEM63C, PRDM2, PIGK, PLA2G6

Column: peerj-13-20467-s006.xlsx-c5_go_v2023_2_Hs_symbols-Unnamed_810
Genes (191): MYH9, TIMM21, NEUROD2, TBXAS1, NAGLU, LRP12, UBN1, PRPH2, PURA, WDR24, RTN4R, MET, SUN5, SERPINF2, PRR11, TIRAP, RPL41, STAG2, SMARCAL1, RARS1, MYO18A, PIH1D1, ZNF16, NACC2, SMO, IRAK4, PRPF3, PIK3C2A, LIMD1, VPS18, ZC3H3, SLC19A2, TNRC6C, PYGO2, PYCARD, NLGN2, TEX22, MTCH2, TBC1D7, SOSTDC1, ITGB3, SPHK1, PRKAA2, PARD6B, NR2F1, NPAS3, MT-CYB, PDLIM2, PTPN23, NOP53, ITGA4, SLC24A4, PLAC8, KRAS, ZYX, INO80D, ZNF8, VAMP8, MIB1, PSMA8, SULT1A4, SLC25A4, KLHL8, MSMO1, IL1B, MAP1B, PRDM5, PTN, RND2, NTRK1, NCAM1, LAPTM5, PYDC1, SLC12A4, OR2B3, STAT4, NPM1, PAX2, PIK3CB, TMSB4X, SERPINB3, NCK1, PPP2R3B, SMPD1, YWHAZ, TRPV1, RASGRP1, NSMCE2, SSTR1, UBE2I, RNFT2, OR10H3, KDM1A, NECTIN3, RBP3, TMUB1, LAX1, SNTB1, PIGL, PCM1, YJEFN3, NUCLEOLIN, VSTM4, STK39, SAMD12, POU4F1, KIF18A, SERPINB5, TLR9, VSIR, STK38, USH1G, LRRK2, TLR4, TGFB3, KCNJ11, TMEM183A, MACF1, KIF9, NRP1, RPL39L, XIAP, OR4K14, NTRK3, PTAFR, SOCS3, KANK2, ZBTB48, WNT5A, MMP14, NDUFB7, SPART, ZP4, LYAR, UGT1A3, MAP2K7, STIL, MKRN2, JMJD6, MAP7, PKP2, MCCC2, NGFR, ITGB5, RDH12, PSME2, SNCA, SPEM3, UBQLN4, SNX9, NIPSNAP1, STAC2, SNAP91, PIWIL2, SMC1A, TSPY1, TESC, YTHDC2, PRTFDC1, PTPN11, MDC1, TFAP2D, PLXNB2, SOX8, MCU, TBCE, NPLOC4, SYT6, GPRC6A, PRMT1, TEC, SPRY1, STX3, RPE, LUM, TWF2, STRADA, IL32, SDK1, VAX2, SH3GL3, UCN, RARB, PAIP1, KCND2, HMGCR, NPHP3, LIMCH1, TAF1, SNAP25, TRAF2

Column: peerj-13-20467-s006.xlsx-c5_go_v2023_2_Hs_symbols-Unnamed_811
Genes (185): ZNF830, TMEM100, RNF13, PCYT1A, NOS1, ITGB4, MDM2, SNX1, IRS2, MTDH, YKT6, UBE2J2, NAGS, SYCE3, KIFC1, SLC25A5, NPM1, PSMD10, IL33, WNT7B, STK38L, SPINK1, JMY, WDR62, XRCC5, SERPINE1, TFAP2E, LIMS1, LYN, VPS25, LARGE1, MAP9, SNCB, MCEE, ITGB6, PDXP, MT-ND4, PKD2, PTPRC, SOX10, NCK2, NPTN, MMP2, ROCK1, PRDM6, SNCA, PSMA8, PPP2R5A, PTAFR, TENT4A, SLC12A5, NCAM2, MAP1S, NLGN1, SERPING1, SNAI1, WARS1, SERPINB4, RUNDC3A, OR4K15, STRADB, GPT, STX11, ZBP1, SMC3, SYT7, TMUB2, TACR1, SOD1, ST18, ZC3HAV1, RARS2, NDUFB8, RPL5, MME, PYCARD, MYOF, PTPN1, NIN, STAC3, UHMK1, MDFIC, SPRY2, TGFBR1, RBP4, SDK2, NPAS4, STAT5A, SLC24A5, TESPA1, TSPY10, ZNG1E, STXBP6, PTPN9, TIMM22, USH1C, USP15, METRNL, TLR5, UGT1A4, NCOA5, LRP2, PIK3CA, PARD6G, TPCN1, TLR1, PTGER1, TCF21, WDR48, POU4F2, NR2F2, RDH14, TAF1L, SNAP25, SNTB2, KRT17, UBR5, SAP130, PRMT5, IL2, TRPV4, PYROXD1, TCF25, TRAF3, SOX9, LTBR, PSME3, PIK3CG, KDM3A, NEK2, PLA2G1B, VAPA, TOB1, MICOS10-NBL1, KCNE5, VDR, MYO1B, NUS1, KLHL9, ITGB3, PAX6, NTN1, PLCG2, KIF18B, SHANK3, STK11, ZNF251, STARD9, NEUROD4, LBH, PAN2, TF, PYM1, ZBTB49, LIN28A, MACIR, KAT2A, PLXNB3, QARS1, RB1, NPHS1, NANOG, KCNJ12, OR2B6, RRAGA, UBR4, MAP3K1, TEX264, PRKAB1, SPHK2, RARG, NTRK2, PIGM, SPEG, SLC19A3, MTCL1, OR10H4, INO80E, HNRNPU, SORBS3, SMARCB1, PSEN2, PRPF31, NSUN2, NLGN4X

Column: peerj-13-20467-s006.xlsx-c5_go_v2023_2_Hs_symbols-Unnamed_812
Genes (184): TGFBR1, MAG, LYPLA2, OR10H5, PAN3, PATJ, SLC25A12, TFR2, ITGB7, KCNIP2, TPR, SPRY3, PIGN, ZNF423, ZBTB6, STX4, NLGN2, MTOR, NANOS1, PTGS2, TFRC, TSPY2, RAB27A, PTDSS1, PIK3CB, PAX8, PSMG2, RNF144A, PLD4, WDSUB1, IL20RA, LYVE1, NAP1L1, MAPRE1, TMEM119, MCL1, HPGD, STX17, LYN, TAMM41, ZC3H12A, RABGEF1, NR2F6, TACR3, VPS26A, PTPRD, SERPINB5, SLC26A1, WARS2, RAB11A, INTS3, SHC3, MAP2, UGT1A6, IFT54, NKX2-5, SYCP1, RXFP2, RRAGC, SOX11, USP8, PSME4, SPA17, ITPKA, LCK, PSIP1, TNFAIP1, MMEL1, METTL3, SERPINH1, PIK3R5, SMARCC1, TEAD2, NPTX1, NELL2, RPL3L, MT-ND5, SLC1A1, ISL1, SOD2, NDUFB9, NPPB, PTPN11, NPAT, SLC12A6, UCHL5, STK39, PDE2A, SPINT1, KASH5, PLXNC1, UBXN2B, SNAI2, XRCC6, TLR10, MDK, MDM4, RARRES2, NOS1AP, LARS1, PSMD10, SORL1, CIMIP4, IL34, SPINK2, OR2B8, ZDHHC2, ITGB5, XBP1, NCAN, RBP1, VASN, NTMT1, MTERF4, ST3GAL6, SSTR1, STK11, PLCB1, KAT2B, ZNF84, ZCCHC7, STAU1, GPT2, NCOR1, MYO1D, POU4F3, TIMM23, SYT8, PELI1, STAT5B, KMT2A, PROP1, NUCKS1, KDM6B, TPCN2, ROCK2, SNF8, NEUROG1, RDH16, NMB, NUCLEOLIN, PRKAB2, TGFBR2, TSC1, PPP2R5B, SERPINI1, UBE2L3, TFAP4, MAP3K10, OR4K17, VEGFA, SNCG, LIMS2, SELE, TLR6, NXN, OAS1, NR1H2, UNC5A, SV2A, PKM, STK3, MZT1, RPL6, SNCB, MMP28, TNF, SAP30, USP28, KSR2, KCNJ13, SNX2, RBCK1, KIFC2, TERT, RAD1, SMCR8, PRPF38A, LRP4, PRDM8, SNTG1, KIF20A, RCVRN, WEE2
